Paper: PMC6185938 (part 1 of 4)
Source: Rummagene, which extracts columns of genes from supplementary tables. Genes are given as human symbols even where the study used another organism, and not in the table's order.

Column: 41467_2018_6448_MOESM11_ESM.xlsx-z_scoring-Unnamed_1
Caption: alternative splicing on protein abundance, quantitative proteomic analysis was carried out in RP11VS and CRISPR/Cas**9**  Supplementary Data 9
Genes (253): A2M ABAT ACTN1 ADH1C AHNAK AIRIM ALDH1A2 ALDOC ALG3 ALOX15 ALOX5 AMY1A ANXA10 ANXA2 ANXA3 ANXA4 APOB ARF4 ARL1 ATCAY AURKB B4GALT1 BCL2L1 C17orf58 C3 C4A C4B C7 CA1 CA4 CALB2 CALU CAPN5 CD44 CD82 CD9 CDC42EP2 CDH17 CDHR5 CENPV CHCHD4 CHGA CHRNA3 CIB1 CLEC18B CLIC5 CLU COL14A1 COL1A1 COL1A2 COL2A1 COL3A1 COMT CP CPS1 CRABP1 CRYAA CRYAB CRYBA2 CRYBB1 CRYBG3 CRYGS CRYZ CSRP1 DCN DEPTOR DES DHCR7 DMBT1 DSP ECM1 EHD2 EMILIN1 EPHX1 EPPK1 EPS8L2 FABP1 FAM114A1 FBLN1 FBLN5 FDFT1 FHL2 FLNB FN1 FREM2 FRMPD1 GAD2 GBP1 GBP2 GCG GDF11 GFAP GFPT1 GGACT GINS4 GPC2 H1-0 H1-2 H1-3 H1-4 H1-5 H2AC20 H2BC12L HACD3 HELLS HGD HGF HMGA2 HMGB3 HMGCS2 HMGN1 HMOX1 HNMT HSPA2 HSPB6 HYCC2 ICAM1 IFIT1 IGFBP4 IPO8 ITGA2 ITGA8 ITGB4 KIF3A KIFAP3 KRT1 KRT10 KRT17 KRT18 KRT19 KRT2 KRT7 KRT8 LAMA3 LCORL LCP1 LEFTY1 LEFTY2 LGALS1 LGALS3 LGI4 LNX2 LUM MAGEH1 MCM2 MCM3 MCM5 MCRS1 MFAP4 MGARP MGP MIEF2 MMP7 MOGS MRC2 MT1F MT3 MUC1 MX1 MYL6 MYO1C MYO1E MYO3B MYOF NAP1L5 NBEAL2 NCAPD2 NDC80 NOPCHAP1 NPTX1 NUCB1 OAS3 OGN OLFM3 OMD P4HB PADI2 PCDHB2 PCOLCE PDLIM1 PGM5 PKDCC PLCG2 PLS3 PLTP POF1B POFUT1 PPL PPOX PROCR PRPF31 PRPH PRSS23 PSMB10 PTGIS PTPRZ1 PVR QPCT RABEPK RARRES1 RASA4B RCOR2 RCVRN RELN RGS10 RPL4 RRAS S100A11 S100A6 SAG SCARB1 SERPINB1 SERPINB9 SFRP2 SI SLC1A3 SLC27A2 SLC36A1 SLC44A1 SLC61A1 SLC7A5 SNCB SOD2 SPATS2L SQOR SRBD1 SRPRA STOM SVEP1 SYDE1 SYNPO TAGLN TGFBI TGM1 TGM2 THBS1 TLR3 TM9SF2 TMCC3 TNFAIP3 TOP2A TPM2 TPPP3 TRIP13 TXNRD2 TYMP TYMS UGT2A3 VIL1 WSB2 WSCD1 YIPF6 ZNF598

Column: 41467_2018_6448_MOESM4_ESM.xlsx-fibroblasts-Table_S2_Differential_gene_expression_in_fibroblasts_samples_of_all_RP11_patients_versus_all_WT_controls_padj_0_05
Caption: fibroblasts, iPSCs, RPE and retinal organoids as biological triplicates from all subjects (Supplementary Data **2**)  Supplementary Data 2
Genes (1222): A4GALT AACS ABCA1 ABCA5 ABCA8 ABCC10 ABHD12 ABHD2 ABHD4 ABL1 ABL2 ACADVL ACLY ACP5 ACSL3 ACSS2 ACTA2 ACTG1 ACTR3 ACTR3C ACVR1 ADAM10 ADAMTS15 ADAMTS8 ADARB1 ADCY9 ADD3 ADGRB2 ADH1B ADORA1 ADRA1D ADRB2 ADSS1 AEBP1 AFAP1L1 AGBL2 AGFG2 AGTRAP AHR AIF1L AIMP1 AK7 AKAP12 AKAP6 ALDH16A1 ALDH1A2 ALDH1A3 ALDH1B1 ALDH2 AMDHD2 AMER1 AMIGO2 AMOT AMPH ANGPTL4 ANKRD36 ANKRD9 ANO10 ANXA5 AP1M2 AP1S2 AP5Z1 APELA APOD APOL3 APOL6 AQP3 AR ARHGAP10 ARHGAP20 ARHGAP27 ARHGAP33 ARHGEF5 ARID3A ARMC9 ARMCX5 ARPC1B ARRB2 ARSA ASPHD1 ASPSCR1 ASTN1 ASTN2 ATF3 ATP10D ATP13A1 ATP23 ATP2A2 ATP5F1A ATP6V0B ATP6V1E1 ATP7B AZI2 B3GAT3 B4GALNT3 BCAM BCORL1 BDH1 BDKRB1 BDKRB2 BEST1 BHLHE40 BIN1 BLVRA BMI1 BMP2K BRINP2 BRIX1 BST2 BTBD19 C12orf56 C14orf132 C14orf93 C16orf89 C18orf54 C1QTNF7 C2 C21orf58 C3AR1 C5 C9 C9orf72 CACHD1 CACNA1C CACNA1H CADM1 CALB2 CAMK2D CAV1 CBLB CBX1 CCDC102A CCDC15 CCDC152 CCDC34 CCDC71L CCDC80 CCDC91 CCDC9B CCNI CD14 CD163 CD276 CD34 CD44 CD55 CD7 CD9 CDC42EP4 CDCA2 CDH18 CDH24 CDH4 CDH8 CDHR4 CDIN1 CDK9 CDKN1A CDON CDR2L CDT1 CEBPB CEBPD CEMIP2 CENPT CENPX CEP162 CEP295NL CEP68 CERS1 CES1 CFD CHD4 CHD7 CHEK1 CHI3L2 CHN1 CHSY3 CHTF18 CILP CIT CIZ1 CKB CKS1B CLCA2 CLCN2 CLCN6 CLCN7 CLDN11 CLEC12A CLEC14A CLEC3B CLGN CLU CNKSR3 CNN2 CNN3 CNPPD1 CNTRL COG4 COL12A1 COL14A1 COL21A1 COL23A1 COL3A1 COL6A6 COL9A2 COLGALT1 COMT COMTD1 CORO7 COX15 COXFA4L3 CPA4 CPS1 CPSF1 CRABP2 CRB1 CREB3L4 CREB5 CRLF1 CRYAB CSAD CSDC2 CSF1 CSGALNACT2 CSRP1 CSRP2 CSTF2T CSTF3 CTNS CTSD CWC27 CYP2W1 CYP3A5 CYP46A1 CYP4V2 CYSTM1 CYTH3 DAB2 DAB2IP DAPK1 DAPK3 DBF4B DCAF6 DCLK1 DCLK2 DCTN3 DDAH2 DDIT3 DDX43 DDX50 DENND10 DENND3 DEPDC7 DEPP1 DGKA DGKH DGKI DHRS12 DHRS2 DHRS7 DIRAS3 DKK1 DKK2 DKK3 DLG4 DNAJC1 DNAJC6 DNHD1 DNM1 DNMBP DOCK4 DONSON DPP4 DPYSL3 DRAM1 DSEL DSN1 DSP DTWD1 DUOX1 DUSP1 DUSP23 DUSP4 DYNC1I1 DYNLT5 DYRK2 DYSF DZIP3 E2F1 EBF1 EBF3 ECHDC3 EDEM1 EFHD1 EFNB2 ELAPOR2 ELOVL5 ELOVL6 EMB EME1 ENC1 ENOSF1 ENPP2 ENPP5 ENTPD4 ENTPD5 ENTPD7 EOGT EPAS1 EPDR1 EPHA3 EPHB6 ERBIN ERI1 ERICH5 ERN1 ETS2 ETV6 EVI2A EVI2B EXPH5 EYA4 F10 F2R FABP3 FADS1 FADS2 FAM107B FAM131B FAM162A FAM167B FAM169A FAM171A2 FAM174B FAM216A FAM219B FAM220A FAM241B FAM53B FAM89A FANCG FASN FAT1 FAXDC2 FBXO32 FDPS FEM1C FERMT3 FGD6 FGF7 FGFR2 FIBCD1 FIGNL1 FKBP5 FKBP7 FLG2 FLI1 FLNA FMN1 FMO4 FN3KRP FNDC5 FNIP2 FOS FOSB FOXC2 FOXD1 FRY FTH1 FTL FYRD1 FZD5 FZD8 GABARAPL1 GABBR2 GABRA5 GABRR2 GAD1 GALNS GALNT16 GAS1 GAS6 GBA1 GBP1 GBP5 GCH1 GCNT3 GCNT4 GDF15 GDNF GDPD3 GEMIN4 GEMIN6 GFPT2 GGT7 GID8 GJA1 GJC2 GK GLB1 GLDN GLIPR2 GLMP GLUD1 GMPS GNAZ GNPDA1 GNPTAB GNS GOLGA8A GOLGA8B GPC1 GPHN GPM6B GPR132 GPR153 GPR162 GPR176 GPR37 GPR39 GPR4 GPRASP1 GPRASP2 GRB10 GREM1 GRIK2 GSC GSTM2 GTF2H2 GTF3C1 H2BC15 H2BC7 H3-3A HABP4 HAGHL HAND2 HAUS1 HAUS5 HDAC5 HDGFL2 HECW1 HELLS HEXA HEXB HIBCH HINT3 HIRIP3 HIVEP1 HIVEP3 HLA-F HMCN1 HMGA2 HMGB1 HMGCR HMGN1 HMGXB3 HMOX1 HNRNPC HOGA1 HOXA5 HOXA9 HPCAL1 HPF1 HPSE HPX HS1BP3 HSD11B2 HSD17B7 HSDL2 HSPA12B HSPA2 HSPB3 HSPB6 HTATIP2 HTRA2 HTT ICAM1 ID1 ID2 ID3 IDH1 IDI1 IGF2BP3 IL11RA IL13RA2 IL15 IL17D IL17RA IL21R IL32 IL34 IL6 IMPA2 IMPDH2 INF2 INSC INSIG1 INTS6L IPO5 IRAK1 ITGA1 ITGA7 ITGA8 ITIH5 ITPKA ITPR2 ITPR3 ITPRIPL2 JAM2 JCHAIN JHY JUNB KATNAL2 KAZALD1 KCND1 KCNJ6 KCNK1 KCNK6 KCNMB4 KCNN4 KCNQ3 KCTD12 KCTD15 KCTD19 KDM1A KDM4C KDSR KIAA0930 KIAA1549 KIAA1549L KIAA1755 KIF13B KIF16B KIF17 KLF4 KLF5 KLF6 KLF7 KLHL13 KLHL15 KLHL25 KLHL30 KLHL34 KLHL5 KRTAP1-5 LAMA3 LAMA5 LAMB3 LAMP1 LAMP2 LBH LBHD1 LCLAT1 LDB2 LDHD LDLR LEP LFNG LGMN LHX9 LIG1 LIPC LIPG LIPT1 LMX1B LONRF1 LONRF3 LOXL1 LOXL2 LOXL3 LPAR1 LPIN1 LRATD1 LRATD2 LRFN3 LRIG3 LRP11 LRRC17 LRRC20 LRRC3 LRRC37B LRRC4 LRRC45 LRRC61 LSP1 LSS LTBP1 LTBP4 LXN LYNX1 LYPD5 M1AP MAB21L3 MAD1L1 MAFF MAGED2 MAGI1 MAMSTR MAN1B1 MANSC1 MAOA MAP1LC3A MAP3K14 MAP3K8 MAPK8IP3 MARCHF5 MATCAP2 MATN1 MATN2 MBD6 MBNL3 MBOAT1 MCM4 MCM7 MCOLN1 MCTP1 ME1 MEDAG MEF2D MEGF6 MEIS1 MEIS2 METAP2 MEX3A MFAP4 MGARP MGAT4B MGP MGST3 MICA MICB MIER3 MIPEP MISP MITF MLF1 MME MMP1 MMP14 MMP24 MMP8 MMRN2 MOAP1 MOB3A MRAP2 MRFAP1L1 MRFAP1L2 MRPL1 MRPL42 MRPS14 MRPS6 MSH6 MTBP MTMR10 MTMR11 MVD MX1 MX2 MXD3 MXRA7 MXRA8 MYADM MYCBP MYH9 MYL6B MYO10 MYO1D MYOF MYPN N4BP3 NAALADL2 NAGLU NAGS NANOS1 NAPA NASP NATD1 NAV2 NAV3 NCAM2 NEK10 NEMP1 NES NEU1 NEXN NFIA NFIB NFKBIB NFKBIZ NKX2-6 NKX3-1 NLGN3 NMB NME3 NMT2 NNMT NOAZFP NOL4L NOPCHAP1 NOVA1 NOX4 NPC1 NPC1L1 NPIPB2 NPM3 NPR1 NPTXR NR1H3 NR4A3 NR5A2 NRP2 NSMF NSUN7 NT5DC3 NTF3 NTHL1 NTN4 NTNG1 NTNG2 NTSR1 NUAK1 NUAK2 NUCKS1 NUDT1 NUDT21 NUDT4 NXN NYAP1 NYNRIN OAF OAS2 OBSCN OGN OLFM2 OLFML1 OMD OR1J4 OSBPL6 OSBPL8 OSMR OSR2 OVGP1 P2RX4 P4HA3 PABPC1L PACSIN3 PAG1 PAGR1 PALM PANX2 PAPPA PAQR3 PARP15 PASK PAX6 PCBP4 PCDH18 PCED1B PCID2 PDE4B PDGFD PDGFRA PDGFRL PDK4 PDP2 PDS5B PDXK PDZRN3 PEG10 PELP1 PENK PEX26 PFKFB3 PFKFB4 PGAP1 PGAP6 PGBD5 PGGHG PGM5 PHEX PHGDH PHLDB1 PHRF1 PI4K2A PI4KB PIANP PIF1 PIGF PIGH PIK3AP1 PIK3C2B PIK3R1 PILRA PIP4K2A PIP4K2C PIP4P1 PKD1L2 PLAGL1 PLAT PLBD1 PLCB4 PLCD1 PLCG2 PLCL2 PLEKHA4 PLEKHA5 PLEKHG4B PLEKHG5 PLEKHH1 PLEKHH3 PLEKHM1 PLIN4 PLPP3 PLXDC1 PLXNA2 PNMA3 PNMA6A PNPLA8 PODNL1 POLE POLG2 POLR1E POLR3G POMT2 POR PPA1 PPARD PPIH PPL PPM1K PPP1CC PPP1R13L PPP2R2B PPP2R5D PPP3CB PQBP1 PRAG1 PRDM6 PRDX5 PREB PREX1 PROS1 PRPF31 PRPS2 PRR12 PRR3 PRR5L PRRT1 PRRT2 PRSS12 PRSS3 PRX PRXL2A PRXL2C PSCA PSD PSIP1 PSMC3IP PSME2 PTCRA PTGER2 PTGFR PTGIR PTHLH PTK7 PTP4A3 PTPN14 PTPN20 PTPN22 PTPRB PTTG1IP PXDC1 PXYLP1 PYCARD PYGM PYROXD2 RAB13 RAB31 RAB3D RAB3IP RAB40B RAB7B RAD1 RAD52 RADX RAI2 RANBP6 RAP1GAP RAPGEF2 RASEF RASGRP2 RASL10B RASL12 RBM47 RBMS3 RBMX RBPJ RBPMS2 RDH5 RECQL4 RENBP REPS2 RFC5 RGS3 RGS9 RHBDF2 RHBDL1 RHOBTB1 RIN1 RIOK3 RIPK3 RNASEH2C RND3 RNF128 RNF138 RNF167 RNF213 ROM1 RORA RPA1 RPL22L1 RPS12 RSPO3 RTKN RUBCNL RUNX3 S100A3 S1PR2 S1PR3 SALL2 SAMD1 SAMD4A SAMD4B SAMM50 SATB2 SBNO2 SCAMP5 SCARA3 SCARA5 SCARF2 SCD SCG5 SCIN SCPEP1 SCUBE3 SDC4 SDK1 SDR42E1 SEC14L5 SECTM1 SELENBP1 SEMA3F SEMA4F SEMA7A SEPTIN3 SERBP1 SERINC2 SERINC5 SERPINB6 SERPINB8 SERPINI1 SESN3 SETDB2 SEZ6L SGIP1 SGK1 SGTB SH2D3C SH3BP1 SH3D19 SHISA9 SHMT1 SHROOM3 SIPA1 SIX2 SIX4 SLC14A2 SLC16A13 SLC16A3 SLC17A5 SLC1A2 SLC22A15 SLC22A4 SLC24A3 SLC25A1 SLC25A25 SLC25A28 SLC25A45 SLC27A3 SLC29A1 SLC29A2 SLC2A3 SLC2A4RG SLC2A9 SLC35D2 SLC35F2 SLC35F5 SLC35H1 SLC37A1 SLC38A12 SLC38A7 SLC39A13 SLC47A1 SLC4A3 SLC50A1 SLC67A1 SLC6A12 SLC75A1 SLC7A14 SMAD6 SMARCC2 SMC2 SMCO4 SMCR8 SMIM15 SMIM29 SMTN SMYD3 SNAI1 SNAPC1 SNCG SNED1 SNX30 SOCS3 SORCS2 SP3 SPAG16 SPAG9 SPATA13 SPATS2 SPC24 SPG7 SPON1 SPP1 SPRED1 SPTLC3 SQSTM1 SREBF2 SRP9 SSBP2 SSBP3 SSC5D SSTR1 SSX2IP ST8SIA1 ST8SIA2 STARD7 STAT2 STAT4 STEAP1 STEAP2 STEAP4 STMN2 STOM STON2 STXBP1 STYX SULF1 SUMF2 SUMO2 SUSD6 SYNC SYNE2 SYNE3 SYNM SYNPO2 SYTL2 TAF9B TANGO2 TAOK3 TAP1 TAS1R3 TBC1D2 TBCD TCIM TEAD3 TENM2 TENM4 TEP1 TF TFAP2C TFAP4 TGFBI THAP10 THAP11 THAP8 THBD THYN1 TIFA TIMM10B TIPE3 TKFC TLCD2 TMBIM6 TMCC3 TMEM100 TMEM119 TMEM127 TMEM150A TMEM154 TMEM171 TMEM198 TMEM208 TMEM229B TMEM256 TMEM26 TMEM35A TMEM52 TMEM53 TMEM63A TMEM63B TMEM64 TMEM86A TMPPE TMSB4X TMT1A TMT1B TNFRSF10A TNFRSF14 TNFRSF25 TNNT3 TNS2 TOMM70 TOR4A TP53INP2 TPM4 TPP1 TPPP3 TPRKB TRABD2A TRAF2 TRAIP TRIM11 TRIM28 TRIM8 TRPA1 TRPC4 TRPM8 TRPV2 TSC22D1 TSC22D3 TSGA10IP TSNARE1 TSPAN10 TSPAN13 TSPAN4 TTC27 TTC39C TTLL7 TTYH2 TXN TXNIP TXNRD1 TYMP TYMS UBA3 UBE2E3 UBE2QL1 UBR7 UPP1 USE1 USH2A USP1 USP43 UTRN VAC14 VAT1 VAV2 VEGFD VGLL4 VPS26B VWA8 WASHC2A WASL WBP2 WDR37 WDR81 WFDC1 WIPI1 WLS WNK3 WWC3 XPA XPNPEP2 XTBD1 YIPF1 YPEL1 YPEL4 ZBTB12 ZBTB46 ZC3H12A ZCCHC14 ZCCHC24 ZCCHC3 ZDHHC13 ZDHHC15 ZFAND5 ZFP37 ZFYVE19 ZIC1 ZIC4 ZIK1 ZMYM3 ZMYND19 ZNF281 ZNF300 ZNF423 ZNF503 ZNF519 ZNF536 ZNF577 ZNF692 ZNF699 ZNF746 ZNF771 ZNF789 ZNF816 ZNF830 ZNF880 ZSCAN26

Column: 41467_2018_6448_MOESM4_ESM.xlsx-fibroblasts-Unnamed_4
Caption: fibroblasts, iPSCs, RPE and retinal organoids as biological triplicates from all subjects (Supplementary Data **2**)  Supplementary Data 2
Genes (1217): A4GALT AACS ABCA1 ABCA5 ABCA8 ABCC10 ABHD12 ABHD2 ABHD4 ABL1 ABL2 ACADVL ACLY ACP5 ACSL3 ACSS2 ACTA2 ACTG1 ACTR3 ACTR3C ACVR1 ADAM10 ADAMTS15 ADAMTS8 ADARB1 ADCY9 ADD3 ADGRB2 ADH1B ADORA1 ADRA1D ADRB2 ADSS1 AEBP1 AFAP1L1 AGBL2 AGFG2 AGTRAP AHR AIF1L AIMP1 AK7 AKAP12 AKAP6 ALDH16A1 ALDH1A2 ALDH1A3 ALDH1B1 ALDH2 AMDHD2 AMER1 AMIGO2 AMOT AMPH ANGPTL4 ANKRD36 ANKRD9 ANO10 ANXA5 AP1M2 AP1S2 AP5Z1 APELA APOD APOL3 APOL6 AQP3 AR ARHGAP10 ARHGAP20 ARHGAP27 ARHGAP33 ARHGEF5 ARID3A ARMC9 ARMCX5 ARPC1B ARRB2 ARSA ASPHD1 ASPSCR1 ASTN1 ASTN2 ATF3 ATP10D ATP13A1 ATP23 ATP2A2 ATP5F1A ATP6V0B ATP6V1E1 ATP7B AZI2 B3GAT3 B4GALNT3 BCAM BCORL1 BDH1 BDKRB1 BDKRB2 BEST1 BHLHE40 BIN1 BLVRA BMI1 BMP2K BRINP2 BRIX1 BST2 BTBD19 C12orf56 C14orf132 C14orf93 C16orf89 C18orf54 C1QTNF7 C2 C21orf58 C3AR1 C5 C9 C9orf72 CACHD1 CACNA1C CACNA1H CADM1 CALB2 CAMK2D CAV1 CBLB CBX1 CCDC102A CCDC15 CCDC152 CCDC34 CCDC71L CCDC80 CCDC91 CCDC9B CCNI CD14 CD163 CD276 CD34 CD44 CD55 CD7 CD9 CDC42EP4 CDCA2 CDH18 CDH24 CDH4 CDH8 CDHR4 CDIN1 CDK9 CDKN1A CDON CDR2L CDT1 CEBPB CEBPD CEMIP2 CENPT CENPX CEP162 CEP295NL CEP68 CERS1 CES1 CFD CHD4 CHD7 CHEK1 CHI3L2 CHN1 CHSY3 CHTF18 CILP CIT CIZ1 CKB CKS1B CLCA2 CLCN2 CLCN6 CLCN7 CLDN11 CLEC12A CLEC14A CLEC3B CLGN CLU CNKSR3 CNN2 CNN3 CNPPD1 CNTRL COG4 COL12A1 COL14A1 COL21A1 COL23A1 COL3A1 COL6A6 COL9A2 COLGALT1 COMT COMTD1 CORO7 COX15 COXFA4L3 CPA4 CPS1 CPSF1 CRABP2 CRB1 CREB3L4 CREB5 CRLF1 CRYAB CSAD CSDC2 CSF1 CSGALNACT2 CSRP1 CSRP2 CSTF2T CSTF3 CTNS CTSD CWC27 CYP2W1 CYP3A5 CYP46A1 CYP4V2 CYSTM1 CYTH3 DAB2 DAB2IP DAPK1 DAPK3 DBF4B DCAF6 DCLK1 DCLK2 DCTN3 DDAH2 DDIT3 DDX43 DDX50 DENND10 DENND3 DEPDC7 DEPP1 DGKA DGKH DGKI DHRS12 DHRS2 DHRS7 DIRAS3 DKK1 DKK2 DKK3 DLG4 DNAJC1 DNAJC6 DNHD1 DNM1 DNMBP DOCK4 DONSON DPP4 DPYSL3 DRAM1 DSEL DSN1 DSP DTWD1 DUOX1 DUSP1 DUSP23 DUSP4 DYNC1I1 DYNLT5 DYRK2 DYSF DZIP3 E2F1 EBF1 EBF3 ECHDC3 EDEM1 EFHD1 EFNB2 ELAPOR2 ELOVL5 ELOVL6 EMB EME1 ENC1 ENOSF1 ENPP2 ENPP5 ENTPD4 ENTPD5 ENTPD7 EOGT EPAS1 EPDR1 EPHA3 EPHB6 ERBIN ERI1 ERICH5 ERN1 ETS2 ETV6 EVI2A EVI2B EXPH5 EYA4 F10 F2R FABP3 FADS1 FADS2 FAM107B FAM131B FAM162A FAM167B FAM169A FAM171A2 FAM174B FAM216A FAM219B FAM220A FAM241B FAM53B FAM89A FANCG FASN FAT1 FAXDC2 FBXO32 FDPS FEM1C FERMT3 FGD6 FGF7 FGFR2 FIBCD1 FIGNL1 FKBP5 FKBP7 FLG2 FLI1 FLNA FMN1 FMO4 FN3KRP FNDC5 FNIP2 FOS FOSB FOXC2 FOXD1 FRY FTH1 FTL FYRD1 FZD5 FZD8 GABARAPL1 GABBR2 GABRA5 GABRR2 GAD1 GALNS GALNT16 GAS1 GAS6 GBA1 GBP1 GBP5 GCH1 GCNT3 GCNT4 GDF15 GDNF GDPD3 GEMIN4 GEMIN6 GFPT2 GGT7 GID8 GJA1 GJC2 GK GLB1 GLDN GLIPR2 GLMP GLUD1 GMPS GNAZ GNPDA1 GNPTAB GNS GOLGA8A GOLGA8B GPC1 GPHN GPM6B GPR132 GPR153 GPR162 GPR176 GPR37 GPR39 GPR4 GPRASP1 GPRASP2 GRB10 GREM1 GRIK2 GSC GSTM2 GTF2H2 GTF3C1 H2BC15 H3-3A HABP4 HAGHL HAND2 HAUS1 HAUS5 HDAC5 HECW1 HELLS HEXA HEXB HIBCH HINT3 HIRIP3 HIVEP1 HIVEP3 HLA-F HMCN1 HMGA2 HMGB1 HMGCR HMGN1 HMGXB3 HMOX1 HNRNPC HOGA1 HOXA5 HOXA9 HPCAL1 HPF1 HPSE HPX HS1BP3 HSD11B2 HSD17B7 HSDL2 HSPA12B HSPA2 HSPB3 HSPB6 HTATIP2 HTRA2 HTT ICAM1 ID1 ID2 ID3 IDH1 IDI1 IGF2BP3 IL11RA IL13RA2 IL15 IL17D IL17RA IL21R IL32 IL34 IL6 IMPA2 IMPDH2 INF2 INSC INSIG1 INTS6L IPO5 IRAK1 ITGA1 ITGA7 ITGA8 ITIH5 ITPKA ITPR2 ITPR3 ITPRIPL2 JAM2 JCHAIN JHY JUNB KATNAL2 KAZALD1 KCND1 KCNJ6 KCNK1 KCNK6 KCNMB4 KCNN4 KCNQ3 KCTD12 KCTD15 KCTD19 KDM1A KDM4C KDSR KIAA0930 KIAA1549 KIAA1549L KIAA1755 KIF13B KIF16B KIF17 KLF4 KLF5 KLF6 KLF7 KLHL13 KLHL15 KLHL25 KLHL30 KLHL34 KLHL5 KRTAP1-5 LAMA3 LAMA5 LAMB3 LAMP1 LAMP2 LBH LBHD1 LCLAT1 LDB2 LDHD LDLR LEP LFNG LGMN LHX9 LIG1 LIPC LIPG LIPT1 LMX1B LONRF1 LONRF3 LOXL1 LOXL2 LOXL3 LPAR1 LPIN1 LRATD1 LRATD2 LRFN3 LRIG3 LRP11 LRRC17 LRRC20 LRRC3 LRRC37B LRRC4 LRRC45 LRRC61 LSP1 LSS LTBP1 LTBP4 LXN LYNX1 LYPD5 M1AP MAB21L3 MAD1L1 MAFF MAGED2 MAGI1 MAMSTR MAN1B1 MANSC1 MAOA MAP1LC3A MAP3K14 MAP3K8 MAPK8IP3 MATCAP2 MATN1 MATN2 MBD6 MBNL3 MBOAT1 MCM4 MCM7 MCOLN1 MCTP1 ME1 MEDAG MEF2D MEGF6 MEIS1 MEIS2 METAP2 MEX3A MFAP4 MGARP MGAT4B MGP MGST3 MICA MICB MIER3 MIPEP MISP MITF MLF1 MME MMP1 MMP14 MMP24 MMP8 MMRN2 MOAP1 MOB3A MRAP2 MRFAP1L1 MRPL1 MRPL42 MRPS14 MRPS6 MSH6 MTBP MTMR10 MTMR11 MVD MX1 MX2 MXD3 MXRA7 MXRA8 MYADM MYCBP MYH9 MYL6B MYO10 MYO1D MYOF MYPN N4BP3 NAALADL2 NAGLU NAGS NANOS1 NAPA NASP NATD1 NAV2 NAV3 NCAM2 NEK10 NEMP1 NES NEU1 NEXN NFIA NFIB NFKBIB NFKBIZ NKX2-6 NKX3-1 NLGN3 NMB NME3 NMT2 NNMT NOAZFP NOL4L NOPCHAP1 NOVA1 NOX4 NPC1 NPC1L1 NPIPB2 NPM3 NPR1 NPTXR NR1H3 NR4A3 NR5A2 NRP2 NSMF NSUN7 NT5DC3 NTF3 NTHL1 NTN4 NTNG1 NTNG2 NTSR1 NUAK1 NUAK2 NUCKS1 NUDT1 NUDT21 NUDT4 NXN NYAP1 NYNRIN OAF OAS2 OBSCN OGN OLFM2 OLFML1 OMD OR1J4 OSBPL6 OSBPL8 OSMR OSR2 OVGP1 P2RX4 P4HA3 PABPC1L PACSIN3 PAG1 PAGR1 PALM PANX2 PAPPA PAQR3 PARP15 PASK PAX6 PCBP4 PCDH18 PCED1B PCID2 PDE4B PDGFD PDGFRA PDGFRL PDK4 PDP2 PDS5B PDXK PDZRN3 PEG10 PELP1 PENK PEX26 PFKFB3 PFKFB4 PGAP1 PGAP6 PGBD5 PGGHG PGM5 PHEX PHGDH PHLDB1 PHRF1 PI4K2A PI4KB PIANP PIF1 PIGF PIGH PIK3AP1 PIK3C2B PIK3R1 PILRA PIP4K2A PIP4K2C PIP4P1 PKD1L2 PLAGL1 PLAT PLBD1 PLCB4 PLCD1 PLCG2 PLCL2 PLEKHA4 PLEKHA5 PLEKHG4B PLEKHG5 PLEKHH1 PLEKHH3 PLEKHM1 PLIN4 PLPP3 PLXDC1 PLXNA2 PNMA3 PNMA6A PNPLA8 PODNL1 POLE POLG2 POLR1E POLR3G POMT2 POR PPA1 PPARD PPIH PPL PPM1K PPP1CC PPP1R13L PPP2R2B PPP2R5D PPP3CB PQBP1 PRAG1 PRDM6 PRDX5 PREB PREX1 PROS1 PRPF31 PRPS2 PRR12 PRR3 PRR5L PRRT1 PRRT2 PRSS12 PRSS3 PRX PRXL2A PRXL2C PSCA PSD PSIP1 PSMC3IP PSME2 PTCRA PTGER2 PTGFR PTGIR PTHLH PTK7 PTP4A3 PTPN14 PTPN20 PTPN22 PTPRB PTTG1IP PXDC1 PXYLP1 PYCARD PYGM PYROXD2 RAB13 RAB31 RAB3D RAB3IP RAB40B RAB7B RAD1 RAD52 RADX RAI2 RANBP6 RAP1GAP RAPGEF2 RASEF RASGRP2 RASL10B RASL12 RBM47 RBMS3 RBMX RBPJ RBPMS2 RDH5 RECQL4 RENBP REPS2 RFC5 RGS3 RGS9 RHBDF2 RHBDL1 RHOBTB1 RIN1 RIOK3 RIPK3 RNASEH2C RND3 RNF128 RNF138 RNF167 RNF213 ROM1 RORA RPA1 RPL22L1 RPS12 RSPO3 RTKN RUBCNL RUNX3 S100A3 S1PR2 S1PR3 SALL2 SAMD1 SAMD4A SAMD4B SAMM50 SATB2 SBNO2 SCAMP5 SCARA3 SCARA5 SCARF2 SCD SCG5 SCIN SCPEP1 SCUBE3 SDC4 SDK1 SDR42E1 SEC14L5 SECTM1 SELENBP1 SEMA3F SEMA4F SEMA7A SERBP1 SERINC2 SERINC5 SERPINB6 SERPINB8 SERPINI1 SESN3 SETDB2 SEZ6L SGIP1 SGK1 SGTB SH2D3C SH3BP1 SH3D19 SHISA9 SHMT1 SHROOM3 SIPA1 SIX2 SIX4 SLC14A2 SLC16A13 SLC16A3 SLC17A5 SLC1A2 SLC22A15 SLC22A4 SLC24A3 SLC25A1 SLC25A25 SLC25A28 SLC25A45 SLC27A3 SLC29A1 SLC29A2 SLC2A3 SLC2A4RG SLC2A9 SLC35D2 SLC35F2 SLC35F5 SLC35H1 SLC37A1 SLC38A12 SLC38A7 SLC39A13 SLC47A1 SLC4A3 SLC50A1 SLC67A1 SLC6A12 SLC75A1 SLC7A14 SMAD6 SMARCC2 SMC2 SMCO4 SMCR8 SMIM15 SMIM29 SMTN SMYD3 SNAI1 SNAPC1 SNCG SNED1 SNX30 SOCS3 SORCS2 SP3 SPAG16 SPAG9 SPATA13 SPATS2 SPC24 SPG7 SPON1 SPP1 SPRED1 SPTLC3 SQSTM1 SREBF2 SRP9 SSBP2 SSBP3 SSC5D SSTR1 SSX2IP ST8SIA1 ST8SIA2 STARD7 STAT2 STAT4 STEAP1 STEAP2 STEAP4 STMN2 STOM STON2 STXBP1 STYX SULF1 SUMF2 SUMO2 SUSD6 SYNC SYNE2 SYNE3 SYNM SYNPO2 SYTL2 TAF9B TANGO2 TAOK3 TAP1 TAS1R3 TBC1D2 TBCD TCIM TEAD3 TENM2 TENM4 TEP1 TF TFAP2C TFAP4 TGFBI THAP10 THAP11 THAP8 THBD THYN1 TIFA TIMM10B TIPE3 TKFC TLCD2 TMBIM6 TMCC3 TMEM100 TMEM119 TMEM127 TMEM150A TMEM154 TMEM171 TMEM198 TMEM208 TMEM229B TMEM256 TMEM26 TMEM35A TMEM52 TMEM53 TMEM63A TMEM63B TMEM64 TMEM86A TMPPE TMSB4X TMT1A TMT1B TNFRSF10A TNFRSF14 TNFRSF25 TNNT3 TNS2 TOMM70 TOR4A TP53INP2 TPM4 TPP1 TPPP3 TPRKB TRABD2A TRAF2 TRAIP TRIM11 TRIM28 TRIM8 TRPA1 TRPC4 TRPM8 TRPV2 TSC22D1 TSC22D3 TSGA10IP TSNARE1 TSPAN10 TSPAN13 TSPAN4 TTC27 TTC39C TTLL7 TTYH2 TXN TXNIP TXNRD1 TYMP TYMS UBA3 UBE2E3 UBE2QL1 UBR7 UPP1 USE1 USH2A USP1 USP43 UTRN VAC14 VAT1 VAV2 VEGFD VGLL4 VPS26B VWA8 WASHC2A WASL WBP2 WDR37 WDR81 WFDC1 WIPI1 WLS WNK3 WWC3 XPA XPNPEP2 XTBD1 YIPF1 YPEL1 YPEL4 ZBTB12 ZBTB46 ZC3H12A ZCCHC14 ZCCHC24 ZCCHC3 ZDHHC13 ZDHHC15 ZFAND5 ZFP37 ZFYVE19 ZIC1 ZIC4 ZIK1 ZMYM3 ZMYND19 ZNF281 ZNF300 ZNF423 ZNF503 ZNF519 ZNF536 ZNF577 ZNF692 ZNF699 ZNF746 ZNF771 ZNF789 ZNF816 ZNF830 ZNF880 ZSCAN26

Column: 41467_2018_6448_MOESM4_ESM.xlsx-iPSC-Table_S2_Differential_gene_expression_in_iPSC_samples_ofall_RP11_patients_versus_all_WT_controls_padj_0_05
Caption: fibroblasts, iPSCs, RPE and retinal organoids as biological triplicates from all subjects (Supplementary Data **2**)  Supplementary Data 2
Genes (96): ABHD12B ACSM3 ADGRD2 ADTRP ANKMY1 ANKRD33 ANKS6 ARL4A ATP8B3 BBS2 BSND CABS1 CADM3 CCDC152 CDA CDK18 CLDN9 CLEC7A CPLANE2 CRACD CYP4F11 D2HGDH DDN DYNC2H1 DYNC2I1 ENTPD2 EPHA3 FBN1 FBN2 FBXO32 FGF1 FLG2 FXYD1 GLT1D1 GNA14 GPR142 GPR78 GPR87 GSTM5 GTF2E1 GTF2H2 HAND1 HAS2 HEYL HRNR HSH2D IER3 IL15 INPP4B KCTD8 KLF9 KLHDC7A LOC400499 LPAR6 LRRTM4 METAP1D MGAT4C MIX23 MLN MPZ MUC4 MYCT1 NPFFR2 NPIPB2 NR3C1 PHC1 PHLDB1 PILRB PLEKHG4B POMZP3 PRAM1 PRSS22 PTCH1 PTGS1 RAB17 RAD51C RASA4 RIPOR3 SERF1A SHISA7 SLC17A7 SLC35D4 SORBS2 STK31 STMN4 STXBP5L TBC1D3D TCEAL7 TEX11 TMA7 TRIM14 UPK3B VIT XIRP2 ZNF208 ZP3

Column: 41467_2018_6448_MOESM4_ESM.xlsx-iPSC-Unnamed_4
Caption: fibroblasts, iPSCs, RPE and retinal organoids as biological triplicates from all subjects (Supplementary Data **2**)  Supplementary Data 2
Genes (95): ABHD12B ACSM3 ADGRD2 ADTRP ANKMY1 ANKRD33 ANKS6 ARL4A ATP8B3 BBS2 BSND CABS1 CADM3 CCDC152 CDA CDK18 CLDN9 CLEC7A CPLANE2 CRACD CYP4F11 D2HGDH DDN DYNC2H1 DYNC2I1 ENTPD2 EPHA3 FBN1 FBN2 FBXO32 FGF1 FLG2 FXYD1 GLT1D1 GNA14 GPR142 GPR78 GPR87 GSTM5 GTF2E1 GTF2H2 HAND1 HAS2 HEYL HRNR HSH2D IER3 IL15 INPP4B KCTD8 KLF9 KLHDC7A LPAR6 LRRTM4 METAP1D MGAT4C MIX23 MLN MPZ MUC4 MYCT1 NPFFR2 NPIPB2 NR3C1 PHC1 PHLDB1 PILRB PLEKHG4B POMZP3 PRAM1 PRSS22 PTCH1 PTGS1 RAB17 RAD51C RASA4 RIPOR3 SERF1A SHISA7 SLC17A7 SLC35D4 SORBS2 STK31 STMN4 STXBP5L TBC1D3D TCEAL7 TEX11 TMA7 TRIM14 UPK3B VIT XIRP2 ZNF208 ZP3

Column: 41467_2018_6448_MOESM4_ESM.xlsx-RPE-Table_S2_Differential_gene_expression_in_RPE_samples_of_all_RP11_patients_versus_all_WT_controls_padj_0_05; 41467_2018_6448_MOESM4_ESM.xlsx-RPE-Unnamed_4
Caption: fibroblasts, iPSCs, RPE and retinal organoids as biological triplicates from all subjects (Supplementary Data **2**)  Supplementary Data 2
Genes (45): ADORA1 AKR1C3 BTN3A2 CABP7 CD40 CTSK CYP4F11 DAPK2 DDX18 DMTN DPP10 DRAXIN EMILIN3 ERF FBP2 FGGY FTCD GALNT10 GAP43 GLDN HPCAL1 HPD KHDRBS2 LCN2 LGALS9 NENF NOTCH3 NSMCE1 PAX8 PDE6H PI16 PIPOX PLA2G5 PLAC9 PTPRN2 RASA3 RHD SET SLC1A7 TBC1D3D TCN2 TSC22D3 TSPAN11 TSPAN33 ZP3

Column: 41467_2018_6448_MOESM4_ESM.xlsx-retinal_organoids-Table_S2_Differential_gene_expression_in_retinal_organoids_day_150_samples_of_all_RP11_patients_versus_all_WT_controls_padj_0_05
Caption: fibroblasts, iPSCs, RPE and retinal organoids as biological triplicates from all subjects (Supplementary Data **2**)  Supplementary Data 2
Genes (966): AAK1 ABCA4 ABCC8 ABCG1 ABCG4 ABL2 ABRA ABRACL ACACA ACE ACOT1 ACSM2A ACTA1 ACTN2 ACTN3 ACTR3C ACVR2B ADAD2 ADAM19 ADAMTS12 ADAMTS7 ADCY1 ADCY4 ADCY5 ADCY9 ADCYAP1 ADGRG2 ADH1B ADORA2B ADRA1D ADRA2C AGA AGAP1 AGPAT3 AGT AHRR AIPL1 AIRE AKNA AKR1C1 AKR1C2 AKR1C4 ALDH1A3 ALG10B ALK AMBP AMER2 AMHR2 AMOTL1 AMPD1 ANKRD2 ANKRD29 ANKRD30B ANKRD33B ANO2 ANO3 ANXA1 ANXA8L1 APOBEC2 APOO AQP1 ARFGEF3 ARHGAP21 ARHGAP22 ARHGAP28 ARHGAP32 ARHGEF11 ARHGEF15 ARID3B ARL16 ARL4D ARL5C ARMC3 ARPC3 ARPP21 ARSL ATAD3C ATP1B2 ATP1B3 ATP1B4 ATP5F1E ATP6V1C2 AVEN B3GALT4 B3GAT2 B3GNT8 BACE1 BAIAP3 BCAS1 BCO2 BFSP2 BHLHE22 BLACAT1 BNC1 BPIFB1 BRINP2 BST2 BTF3 BTN3A2 C13orf46 C1QTNF7 C1orf105 C2CD2 CA12 CA7 CA9 CABCOCO1 CABP5 CABYR CACNA1F CACNB2 CACNG3 CALCB CALY CAMK1D CAMK2N1 CAPSL CARM1 CASZ1 CAT CATSPERE CAV3 CAVIN3 CBLB CBS CCBE1 CCDC134 CCDC172 CCDC177 CCDC180 CCDC194 CCDC198 CCDC60 CCDC69 CCK CCN2 CCNO CCNYL1 CCR9 CCT2 CCT3 CD164L2 CD22 CD36 CD44 CD52 CD53 CD79A CD83 CDH16 CDH23 CDH4 CDHR1 CDK15 CECR2 CELF1 CELSR3 CEMIP CEND1 CENPW CERK CERKL CETN2 CFAP144 CFAP251 CFAP45 CFAP53 CFAP74 CFAP90 CGNL1 CHD7 CHD9NB CHRNA2 CHRNB4 CHRNG CHST3 CHST6 CIB4 CIMAP1B CKMT2 CLCN4 CLCNKA CLDN1 CLDN18 CLDN19 CLEC18C CLEC1A CLMP CLN8 CLXN CMKLR1 CMTM7 CNGA3 CNNM4 COL21A1 COL6A6 COLEC11 COQ5 CORO2B COX14 COX16 COX6A1 COX6A2 CPA1 CPB1 CPLX4 CRACR2B CRB3 CRHR2 CRTC3 CRX CRYBA1 CRYGS CSRP3 CTRB1 CX3CL1 CYBB CYP2C8 CYSTM1 DAD1 DARS2 DCAF4 DCDC2B DDO DENND1C DES DGKD DHRS7 DHRS7B DHRS7C DKK3 DKKL1 DLG4 DLG5 DLGAP2 DMKN DMRTA2 DNAH9 DNAJC15 DNMT3L DOCK3 DOCK8 DRC1 DRC12 DSC3 DUSP19 DYDC2 EBF1 EEF2K EFCAB13 EFCC1 EFHB EFHD2 EGFLAM EIF2S3 EIF5AL1 ELF3 ELOVL2 EMCN EMX2 EN1 ENAH ENO3 ENPP3 ENTREP2 EPB41L2 EPB42 EPCAM EPOR EPS8L1 EPX ESRRB ETS1 ETV3L EVA1B F10 FABP3 FABP4 FAHD1 FAM149A FAM163A FAM168A FAM222A FAM50B FAM53A FAM78B FAM81B FANCA FASN FBP1 FCGR2A FCN3 FCRLA FCRLB FEV FFAR1 FGF9 FGFR3 FIS1 FKBP6 FLG FLG2 FLT1 FMO1 FNBP1 FOXK1 FREM3 FRMPD1 FRMPD2 FUT1 FYCO1 FZD1 FZD5 FZD8 G0S2 GABRB1 GALNT14 GALNT6 GALR2 GAP43 GAS2 GATA4 GATA6 GBX1 GGTA1 GHRH GJA4 GJA5 GJD2 GLIS1 GLYAT GNB1L GNG3 GNGT1 GNGT2 GOLGA6L4 GPC5 GPR156 GPR39 GPR61 GPR88 GPRC5C GPRIN2 GRB10 GRB14 GRIK2 GRK1 GRM6 GSDME GSE1 GSTM5 GSTT2 GTF2H2 GUCY2D GYPA GYPE H2AJ HAAO HABP2 HAGH HAPLN1 HAS1 HBD HCFC1 HCN1 HDDC2 HEATR6 HELZ2 HEPHL1 HGF HIKESHI HJV HLA-DMA HLA-DOB HLA-F HOATZ HOXA2 HOXA4 HOXB13 HOXB4 HOXB9 HOXC4 HOXD8 HP HRC HRNR HS3ST3B1 HSP90B1 HSPA12B HSPB3 HSPB7 HTATIP2 HTR1A HTT IDO1 IFT54 IFTAP IGDCC4 IGF2BP1 IGFBP6 IGFBP7 IL17B IL18R1 IMPG2 ING4 INMT INSL3 IQSEC1 IRAG1 IRF6 IRX1 IRX2 ISM2 ITLN1 ITLN2 JAML JARID2 JPH2 KASH5 KATNIP KAZALD1 KCNB1 KCNC4 KCNG2 KCNG4 KCNH4 KCNIP3 KCNJ4 KCNMB3 KCNMB4 KCNQ1 KCNV2 KCP KCTD7 KDM4B KDM5B KDM5C KDM6B KDR KIAA1614 KIF12 KIF21B KLHL18 KLHL40 KLK10 KLK2 KLK6 KLK8 KNDC1 KRT15 KRT18 KRT3 KRT8 KYAT3 L3MBTL1 LAMA2 LAMA3 LAPTM5 LARGE1 LBH LDB3 LDHB LDLRAD1 LDLRAD4 LEF1 LEFTY1 LEFTY2 LGMN LHX3 LIM2 LIMCH1 LIPC LMO4 LMX1A LOC102724560 LOC102724594 LRIT1 LRRC10B LRRC17 LRRC61 LRRN4CL LRRTM1 LSM14A LY6E LYPD6B MAEL MAK MAL MAP4K4 MAPK4 MARCHF8 MCF2L MCM3AP MCOLN3 MDC1 MDFI MFHAS1 MGAT3 MGP MID1IP1 MINK1 MMD2 MME MMP11 MMRN1 MMRN2 MOG MORN2 MPPED1 MPZL2 MPZL3 MRPL20 MRPL21 MRPL34 MRPL47 MRPS6 MSH4 MSX1 MSX2 MT1G MT1X MTCL2 MXRA5 MYBPC1 MYBPH MYH3 MYH6 MYH7 MYH8 MYL1 MYL11 MYL12B MYL3 MYL7 MYO10 MYO3B MYOG MYOZ1 MYOZ2 NAA38 NALCN NAT16 NAV2 NBDY NCMAP NCOA6 NCOR2 NDN NDUFA1 NDUFA12 NDUFB3 NEDD4L NEFM NEURL1 NEUROD1 NEUROD2 NFU1 NGEF NGF NHLRC4 NKX2-5 NNAT NOG NOTCH1 NPIPB4 NPL NPNT NPPA NPS NPTX1 NR1H4 NRG1 NRN1 NTN1 NUAK2 NUP107 NUTM2E NXNL1 ODAD3 OLAH OLFML1 OPRD1 OR51E1 ORAI3 OTOGL OTP OTUD3 OTUD5 OVOL2 P2RX6 PAAF1 PACSIN1 PALMD PAQR8 PCARE PCDHA1 PCDHA10 PCDHA13 PCDHA6 PCDHA9 PCDHB12 PCDHB13 PCDHB16 PCDHB3 PCDHB8 PCDHGA1 PCDHGA11 PCDHGA2 PCDHGA4 PCDHGA5 PCDHGA6 PCDHGB2 PCDHGB3 PCSK6 PDE1B PDE4C PDGFA PDGFRA PDZD2 PDZK1 PDZK1IP1 PEX19 PGBDF PHOX2B PHYHIP PIK3C2B PILRA PILRB PITPNM3 PKHD1L1 PLA1A PLAT PLCH2 PLEKHA7 PLEKHB1 PLIN2 PLSCR2 PLVAP PLXDC1 PMEPA1 PNPLA4 POLG POLR1D POM121C POMP POTEE POTEF PPIE PPP1R16B PPP1R17 PPY PQBP1 PRAC1 PRCP PRDX4 PRELP PRICKLE2 PRKAG1 PRKCD PRKCH PRL PROCR PROM1 PRPH PRRG3 PRSS16 PSKH2 PSMA4 PSMB1 PSMB2 PTGDS PTPRE PTPRH PYGM RAG2 RAMP3 RAN RAPSN RARRES2 RASA3 RASA4 RASGRP2 RASGRP3 RASL11B RBP3 RBX1 RCAN1 RCAN3 RCVRN RD3 RDH12 REG3G RGMB RGN RGS9 RHOV RIPOR3 RNF157 ROBO2 RORC RPL36A RPL36AL RPP25 RPRM RPS6KA2 RRP1B RS1 RSKR RSPO3 RTN4IP1 RTN4RL1 RUBCNL SAG SALL3 SALL4 SAT1 SAXO2 SBK2 SBSN SCG3 SCG5 SCGB2B2 SCIN SCN4B SCNN1A SCTR SCUBE2 SDF2 SDSL SEC14L4 SEC14L5 SEC16A SELENOV SEMA3G SEMA5B SERF1A SERPINA10 SERPINB1 SEZ6 SFMBT1 SFN SGCA SH3GL2 SHBG SHE SHISA3 SHROOM1 SIPA1L3 SIRPA SIX1 SKAP1 SLC12A5 SLC16A4 SLC17A7 SLC17A8 SLC18A1 SLC1A6 SLC22A11 SLC22A23 SLC24A2 SLC30A10 SLC35G5 SLC39A4 SLC44A3 SLC45A3 SLC4A9 SLC5A10 SLC5A12 SLC6A1 SLC6A11 SLC6A13 SLC6A6 SLC6A7 SLC7A7 SLC8A1 SLIRP SLN SMAGP SMIM1 SMIM3 SMPDL3B SMPX SMR3B SMTNL2 SMYD1 SNAP29 SNCA SNCG SNED1 SNX15 SOCS1 SOCS7 SOHLH2 SOST SOSTDC1 SOWAHD SOX15 SPATA46 SPATS2L SPEN SPIDR SPINK6 SPINT1 SPINT2 SPMIP6 SPOCK2 SPRR2F SPTBN5 SRCAP SRL SRP14 SRSF9 SSC4D ST7 ST8SIA5 STAC3 STARD13 STARD9 STAT6 STEAP1B STING1 STON1-GTF2A1L STX3 STXBP1 SULT1A1 SUPT4H1 SV2B SVEP1 SYBU SYNGR2 SYNPO2L SZT2 TBC1D16 TBC1D9 TBCA TBX1 TBX18 TBX22 TBX4 TCEAL2 TCF21 TCF7L2 TDRD10 TEX14 TEX15 TFPI2 THADA THBD TIAM2 TLCD3B TLE3 TLL1 TM4SF1 TM4SF18 TM4SF4 TMBIM4 TMCC3 TMEM108 TMEM121B TMEM131 TMEM132B TMEM132D TMEM151A TMEM191B TMEM191C TMEM201 TMEM235 TMEM244 TMEM40 TMEM63A TMEM98 TMSB4X TNFSF10 TNNC1 TNNC2 TNNI1 TNNI2 TNNI3 TNNT1 TNNT2 TNNT3 TNR TNRC6C TOP3A TPCN2 TPD52L1 TPM1 TPM2 TPM3 TPSD1 TRAK1 TRAPPC4 TRDN TRIB2 TRIM24 TRIM25 TRIM38 TRIM54 TRIM66 TRIM72 TRIM9 TRPM1 TRPV2 TSPO2 TTC12 TTC39A TTC7B TTC9B TTN TUBA1A TUBA1C TULP1 TULP4 TWIST2 TYMP U2AF1 UBC UBE3D UBN1 UCHL1 UNC13A UNC13B UNC93B1 UNCX UVSSA VAV3 VDR VGLL2 VIPR2 VSIG10 VSNL1 VTN VWA7 VWDE VXN WASHC1 WDR38 WDTC1 WIPF1 WLS WNT2B WNT9B WWC1 XIRP2 XYLT1 YEATS4 YLPM1 ZBTB7C ZCCHC12 ZFP57 ZNF20 ZNF317 ZNF462 ZNF503 ZNF541 ZNF551 ZNF592 ZNF619 ZNF662 ZNF70 ZNF704 ZNF782 ZNF79 ZNF880 ZNG1C ZP3
